Source: Rummagene, which extracts columns of genes from supplementary tables. Genes are given as human symbols even where the study used another organism, and not in the table's order.

Genes (9): ARG1, CD68, CD80, CD86, CSF1R, MS4A4A, NOS2, ROS1, STIM1
Column: 12859_2021_Article_4379.nxml--Description
Caption: JAK1 and immune gene markers in the public databases TIMER and GEPIA (Tables 3, **4**)  Correlation analysis between JAK1 and relevant genes and markers of monocytes and macrophages in GEPIATumorRMonocyteCD115CD86TAMCD80CD68M1ROSNOS2M2ARG1MS4A4A

Paper: PMC8482691
